Source: Rummagene, which extracts columns of genes from supplementary tables. Genes are given as human symbols even where the study used another organism, and not in the table's order.

Genes (5): ACACA, APBA2, GAPDH, LCK, RABEP1
Column: DataSheet_1.docx-0-Gene_Symbol
Caption: Click here for additional data file

Genes (17): AREG, ATP9A, CTDSPL, DLG5, ERBB3, GREB1, IRX5, MSN, PIK3CD, PRLR, PRRC2B, RASSF2, SLC39A6, TFF1, TJP3, TTC39A, VAV3
Column: DataSheet_1.docx-3-Genes
Caption: Click here for additional data file

Genes (17): AGR2, APBA2, BARD1, CSF2RB, CUEDC1, GSTZ1, LMAN2L, LTBP3, MAGED2, MAPT, MNAT1, NFE2L1, PCYOX1, PEX11A, PPP1R26, PSMB9, RABEP1
Column: DataSheet_1.docx-3-Genes_1
Caption: Click here for additional data file

Genes (17): ADCY9, ALCAM, ATP13A2, CD151, CD27, CD53, CD69, DNAJC12, EFHC1, IGFBP4, LAMA3, LRIG1, MYB, S100A4, TBC1D9, TCEA2, UGDH
Column: DataSheet_1.docx-3-Genes_2
Caption: Click here for additional data file

Genes (16): ACACA, ACOX2, DNALI1, DNPEP, EVI2B, GPR171, GPR18, ITGA3, KLRB1, KRT18, LCK, NAT1, PBX1, SERPINA3, STAP1, STK17B
Column: DataSheet_1.docx-3-Genes_3
Caption: Click here for additional data file

Genes (17): ATR, CA12, CCND1, CD3D, CDC42BPB, CYTIP, DST, FLNB, GPR183, GZMB, IKZF1, MFNG, P2RY14, PIGN, ST8SIA4, TANC2, WASL
Column: DataSheet_1.docx-3-Genes_4
Caption: Click here for additional data file

Genes (17): ARHGAP25, CCL5, CFAP69, CORO1A, GFRA1, GIMAP4, GOLGA2, IRAG2, NPDC1, NVL, PTPRC, REEP1, RUBCNL, SCUBE2, SELL, SLC9D1, THEMIS2
Column: DataSheet_1.docx-3-Genes_5
Caption: Click here for additional data file

Genes (17): ANO1, ARRB2, AZGP1, CCR3, COBL, EPN3, GSTT2, GZMM, IFT74, IL32, ITGA4, LILRB2, MED1, PIP, PSD3, SYT1, THBS1
Column: DataSheet_1.docx-3-Genes_6
Caption: Click here for additional data file

Genes (15): ESR1, GMFG, GRP, HCAR3, IGF2BP2, NTM, PGR, POU2AF1, SCCPDH, SCNN1A, SLC2A10, SRGN, SYT17, TRAT1, VGLL1
Column: DataSheet_1.docx-3-Genes_7
Caption: Click here for additional data file

Paper: PMC8576363
